Paper: PMC9116108
Source: Rummagene, which extracts columns of genes from supplementary tables. Genes are given as human symbols even where the study used another organism, and not in the table's order.

Column: mmc1.docx-3-Chemokine
Caption: Supplementary-Material-Heliyon-revised
Genes (10): CCL17 CCL19 CCL2 CCL20 CX3CL1 CXCL1 CXCL13 CXCL2 CXCL3 CXCL8
